Source: Rummagene, which extracts columns of genes from supplementary tables. Genes are given as human symbols even where the study used another organism, and not in the table's order.

Genes (195): HAUS6, PCM1, TNRC6A, NOB1, KLC1, APC, GANAB, EEF1A1, CCDC22, HSPA1A, PATL1, PABPC1, PFN1, SFPQ, LRPPRC, MSMO1, EPS15L1, H4C1, GAPVD1, KANK2, MACF1, PAK4, AFAP1L1, N4BP2, MCMBP, PRRC2C, MYH9, LARP4, CCT6A, KPNA1, DYNC1H1, SVIL, RPL3, NAV1, SPDL1, XPO1, CYB5B, DNAJA2, RPS18, TARS1, VDAC1, DENND4C, RAB3GAP1, RACK1, ILF2, LARP1, FXR1, CEP290, MRE11, YTHDC2, STRIP1, SERPINB6, SEPTIN2, CAMSAP1, HMGCS1, PPFIA1, NRDC, LSG1, CKMT1A, ZNF768, HNRNPC, CEP170, SACM1L, UBAP2L, MYO10, SMARCA5, EEF1B2, OGDHL, TRIP4, RIOK1, NUP155, DNM1L, RPL4, ADSL, ABLIM1, VPS4A, PFDN2, ARFGAP2, AFDN, COPB1, OSBPL8, CEP350, ZC2HC1A, AKR1B1, DMAP1, RPL10, MCM6, MYO1B, GMDS, SEPTIN7, EEF1G, GAK, NAP1L4, MRPL4, TJP1, TUBA1C, TKT, PHB2, DIAPH1, MAT2A, WDR62, MTHFD1L, CEP131, AKAP11, CLASP1, PRDX6, VPS13C, PDAP1, KNL1, ARPC1A, CCT2, TOP1, RAB2A, DDX1, CLUH, HNRNPK, PPP1R7, USP39, DDX3X, EIF3A, GCC2, LTV1, KLC2, STRIP2, NUP107, CCP110, CPSF1, ELP4, TP53BP2, WASF2, OBI1, TLN1, BRAP, NUP214, CASC3, HSPD1, CEP192, DDX20, PLEKHA5, ANKHD1, CKAP2, THUMPD3, KANK1, PTPN13, FLVCR1, HUWE1, TNRC6B, PAFAH1B1, MAP7D3, CCDC138, RAB11FIP2, PTPN1, TARBP1, CLASP2, FKBP3, CCDC124, RBBP7, SPA17, NUP188, TANC1, PTPN14, MTDH, PIKFYVE, SLK, KLHL13, KIF11, NAA15, CUEDC2, LIMA1, PRRC2A, ANKLE2, USP25, CRYBG3, ABCF2, RPL9, ARHGAP21, PI4KB, TXNDC17, EIF5B, TUBG1, PCNA, ANKS1A, FKBP4, CANX, AHNAK, RPLP2, DSP, ZFAND5, CAND1, FDPS, LRCH3, RPL8, NIPSNAP3A, CEP43, EIF3G
Column: IMO2-3-e70116-s001.xlsx-S3-Unnamed_2

Genes (584): HDAC1, HSD17B4, MTOR, PHB1, PLOD3, CDK20, EIF2AK4, BPHL, CAMK2A, HSPH1, PTDSS1, UBR4, ACLY, PDHA1, NDUFA11, ROCK1, RPL35, PPP2R5C, DLAT, TP53, KIF11, CARS2, RNASE2, RPS17, PURB, CLASP1, CRAT, CLK3, ACADM, KIF2C, PSMA4, PLAU, GMPS, NKRF, RPS9, HSPA13, EIF6, ALDH5A1, IDH2, SF3B1, AFG3L2, HMGCS1, CP, PLOD2, B3GAT3, TTK, CDK8, PCYT1A, PI4KB, PSMA2, TFAM, CDK1, FGFR3, PAXBP1, YBX3, CTNNB1, HAGH, AKR1B1, ARL5B, MTHFD1, UQCRC2, PLK1, APOH, GMDS, CHP1, TGM3, TFB1M, RELA, NMT1, POR, GRB2, THAP11, ACSL3, UTRN, PTGDS, NDUFA13, VDAC1, PYCR1, ALDH18A1, ARF4, CDK5, NDUFS4, METAP2, AASS, MAP2K4, PRSS3, PRMT1, OAT, NAMPT, ACAT2, PSMA5, ALAS1, FTH1, PTK2, RRBP1, CIT, PRKAR1A, THYN1, CD44, LPL, MT-ATP6, NDUFV1, TBR1, PTPN1, ACAA1, COX5B, ZNF326, SUCLG1, P3H3, HABP4, IGF2R, BCLAF1, MAP2K7, TAOK1, ZNF768, SERPINB6, REPIN1, HMOX1, COL1A2, CC2D1A, ATP6V1C1, SRR, AZGP1, CLK4, VRK1, NDUFS7, ZGPAT, DECR1, RETSAT, GRK6, MAPK1, ACADSB, RHEB, HP1BP3, PRDX6, SNRPD2, TAOK2, HSD17B7, KNG1, PRDX2, POLE, SLC2A1, ATIC, PGD, UGDH, S100A7, TNIK, PRKD2, MAP3K7, FOXK1, SIRT3, HM13, SETD7, NDUFA5, SMG1, GCAT, NDUFS1, PSMA3, POLE2, IMPDH2, PDK3, NDUFS2, PGRMC1, ALDH1B1, FEN1, NFS1, FARSA, VDAC2, HSPA4, MAP4K4, ACAD8, NUCB1, F2, SGK3, VRK2, CCDC88A, ZNF771, RPS13, SSRP1, PSMB3, PYGL, PFN1, GAA, AHSG, PIK3R4, MAT2A, ARG1, ALDOA, CDC7, ZNF787, CYP51A1, SFPQ, HSPD1, CSNK1D, IDI1, RPL4, GALK1, NDUFS8, ZNF277, PSMB2, DDX6, NISCH, ATM, SHMT1, STIP1, COQ8B, DLD, RAD51, HMMR, TERF2, NDUFA9, NDUFA2, JUN, HNRNPK, HMGB2, AAK1, GSK3A, RIOK3, RPL11, PROZ, ACTR2, CDK9, CCT3, RDH14, PYCR2, CPNE1, PRKDC, ADAM10, IGFBP7, MTR, PLAT, HADHA, SIGMAR1, SLC7A1, EHHADH, AURKB, A2M, RPS18, SPTBN1, PRSS1, UBTF, UCKL1, HPRT1, MTHFD2, SF3A3, MDH2, MAZ, CDC42BPB, KRT14, APOD, MAPK3, RPIA, CTBP1, NDUFV2, MYH9, GPX4, PTK7, RNGTT, DNAJC2, PSMB5, BBX, PCMT1, ASNS, MSMO1, ARPC3, ASPH, PPT1, CPT1A, CYB5R1, GANAB, PTDSS2, IDH3B, TRAPPC3, ATP1A1, ROCK2, SLC25A22, SLC25A13, LIN28B, TUFM, PRKAR2A, CSNK1A1, OGDH, GBA1, ATR, STK26, SMARCA5, PPP3CA, CDK4, ACACA, SPTLC1, F5, SF3A2, XDH, BCKDK, P4HA1, SRPK2, SLC25A10, FARS2, PREB, PPP2CA, WDHD1, GNAS, ABCC5, MAP2K2, PHGDH, GART, CCNA2, GLA, TSPO, PPP2R2A, SDF2, HSPA8, TFRC, MGST3, MAPK4, PLOD1, RIOK1, PRMT3, TUBG1, SUCLA2, CDC42BPA, CAMK2G, GCLM, HSP90B1, LARS2, CPD, NPEPPS, MPG, SON, ACADS, PVR, CTPS1, MAP2K3, GGCX, CDC5L, RPL8, CLK1, XPO1, SCO1, CANX, UQCR10, SMAD3, KRT16, CS, P4HB, CYB5B, COMT, WNK1, SLC12A2, COQ8A, C1QBP, ECI2, CMTR1, HNRNPD, MUC1, EIF2AK2, PCNA, GLS, CEBPZ, IARS2, ISYNA1, TUBA1C, BLVRA, CRYZ, CBS, STK40, EGLN1, PPAT, KEAP1, NDUFA6, HP, GOT2, ARPC1B, ZNF629, PURA, ZBTB11, HIC2, SLK, NARS2, IQGAP1, GATB, PROCR, HRNR, PFAS, MTA2, CDK2, ADNP, RPL10, PARS2, SV2A, PPIF, UQCRFS1, PPP2R1A, JUP, PC, IMPA1, AURKA, ARAF, UCK2, TAB1, LYAR, AIFM1, NEK7, HMGB3, SERPINB3, LRP2, EIF4E, GSTK1, CYB5R3, UQCRQ, AARS2, PDK2, CSK, CHEK1, ME2, SDHB, UNG, DNAJC1, PPP2CB, HSPB1, PHKG2, ACOX1, TCF25, SMPD4, HSPG2, DHCR7, APP, NOMO1, TLK2, RDX, LDHA, TUBA1B, SUCLG2, GSK3B, SLC16A1, SLC25A12, HK1, LCN1, NDUFA10, PDIA3, MAP4, CSNK2A1, YARS2, SLC25A15, PKN2, ACP1, PDCD6, TK1, YBX1, LATS1, RPS5, STK25, NDUFA7, CLK2, PRP4K, PDK1, RTCB, IRAK1, ATP2A2, HMGB1, PXK, GRK2, GCDH, PSMA6, ALDH2, UQCRC1, ACSL1, PAK4, SNRPA, COPG1, FGFR4, KHSRP, JCHAIN, TMLHE, METAP1, HSD17B11, MCAT, EARS2, RPSA, DDX39B, PRKCI, NDUFA8, RUVBL2, NDUFB4, NSF, NDUFB10, LRP1, FARSB, MAP4K5, NDUFS3, IDH3A, EIF3F, RPL19, NSDHL, PCCA, RNASE1, PDHB, CSNK1E, ITIH4, LMAN1, ZNF207, VDAC3, DDX5, RALA, HEXB, SERPINA1, HSPA5, ALDH3A2, ATP6V1A, P3H1, DCD, SERPINA3, RAB9A, PSMC3, EEF1A1, CDIPT, CSNK2A2, TKT, FDPS, ECE1, RIOK2, CSDE1, TARS2, PPIH, MINK1, CPS1, ABCC1, SGPL1, PISD, S100A8, ACAT1, RACK1, RAF1, HSD17B8, MARK2, CAD, SRSF1, C3, IDE, SLC5A6, CSNK2B, ALDH1A2, ABL2, PHB2, EPHA2, SDHA, DSP, ARL1, P4HA2, UMPS, LGALS7, RPL15, CSNK2A3, NEK4, IDH3G, NDUFS6, FUBP1, MCCC2, CAPN1, EEF2, FECH, CYC1, KRT5, DARS2, IMPA2, MARK3, MMAB, ILK, TOP1, SPTLC2, SRPK1, RPL3, EIF2S3, LRRFIP1, PRKACA, FGF2, QPRT, GPX8, FBN2, SLC1A5, ACSL4, SERPINA5, S100A9, GAK
Column: IMO2-3-e70116-s001.xlsx-S17-Unnamed_1

Paper: PMC13674394
